Source: Rummagene, which extracts columns of genes from supplementary tables. Genes are given as human symbols even where the study used another organism, and not in the table's order.

Genes (11): ABCB1 CASR NOD2 NUPR1 PIK3CA PIK3CD PRKCD RET SCN5A SLC6A4 XIAP
Column: pharmaceuticals-18-01123.nxml-Table_1-Gene_Symbol

Paper: PMC12389248
